Paper: PMC5471060
Source: Rummagene, which extracts columns of genes from supplementary tables. Genes are given as human symbols even where the study used another organism, and not in the table's order.

Column: oncotarget-08-35351.nxml--marker
Caption: for CCSCs that are currently used or are potential candidates in CCSC studies (Table **1**)  CCSC markers that are currently in useABCG2ALDH1CD133CD49fOCT4OPNSOX2
Genes (7): PROM1 ABCG2 ALDH1A1 SPP1 ITGA6 POU5F1 SOX2
